Source: Rummagene, which extracts columns of genes from supplementary tables. Genes are given as human symbols even where the study used another organism, and not in the table's order.

Genes (1632): AAK1, AARS1, AATF, ABCF1, ABHD14B, ABI1, ACAA1, ACAA2, ACAT1, ACIN1, ACO2, ACP1, ACSS3, ACTA1, ACTB, ACTG1, ACTN1, ACTN4, ADD3, ADO, AEBP1, AFDN, AFTPH, AHCTF1, AHDC1, AHNAK, AHNAK2, AHSA1, AIDA, AIMP1, AIMP2, AIP, AK2, AKAP12, AKT1S1, ALDH1B1, ANAPC16, ANAPC7, ANKHD1, ANKRD17, ANKRD23, ANLN, ANP32A, ANXA1, ANXA11, ANXA2, AP2A1, AP2B1, AP3S1, APEX1, ARF5, ARFGAP1, ARGLU1, ARHGAP1, ARHGAP17, ARHGDIA, ARHGEF2, ARID1A, ARID1B, ARID2, ARK2N, ARL2BP, ARL3, ARPC5, ARPIN, ASAP1, ASCC2, ASF1A, ASF1B, ASH2L, ASNS, ASPH, ASXL2, ATF1, ATF3, ATF7, ATG3, ATIC, ATOX1, ATP5F1A, ATP5PD, ATP5PO, ATP6V1A, ATP6V1G1, ATXN2L, AVEN, BABAM1, BABAM2, BACC1, BAG1, BAG2, BAG3, BAG4, BAG5, BAG6, BAIAP2, BAIAP2L1, BAP1, BAZ1B, BBX, BCAS2, BCCIP, BCL10, BCL7C, BCLAF1, BID, BIN1, BLVRB, BOD1L1, BOLA1, BOLA2, BOP1, BRAP, BRD7, BRD8, BRMS1L, BTF3, BTF3L4, BUB3, BUD13, BUD31, C11orf68, C12orf57, C17orf75, C19orf25, C1orf122, C1orf174, C1orf35, C8orf82, C9orf78, CAAP1, CACTIN, CACYBP, CALD1, CALR, CALU, CAMK2D, CAND1, CANX, CAP1, CAPG, CAPN13, CAPNS1, CAPRIN1, CAPZB, CARHSP1, CARS1, CATSPERT, CAVIN1, CAVIN2, CBFB, CBLL1, CBX3, CBX5, CBX8, CCAR1, CCDC124, CCDC25, CCDC47, CCDC6, CCDC97, CCN1, CCN2, CCNB1, CCT2, CCT3, CCT5, CD2BP2, CD44, CDC37, CDC42, CDC42EP1, CDC42EP4, CDC5L, CDCA2, CDCA5, CDCA8, CDK1, CDK11A, CDK12, CDK5RAP3, CDKAL1, CEBPB, CEBPZ, CENPF, CENPO, CENPQ, CENPV, CEP170, CEP43, CEP55, CEP89, CFL1, CGGBP1, CHAF1A, CHAMP1, CHD4, CHERP, CHMP5, CIAO1, CIAO2A, CIAPIN1, CISD1, CKAP2, CKAP4, CKAP5, CKB, CLIC1, CLIC4, CLINT1, CLIP1, CLIP2, CLNS1A, CLTC, CLU, CMAS, CMPK1, CNBP, CNDP2, CNN2, CNN3, CNOT12, CNPY2, COA7, COIL, COL6A1, COMMD3, COPA, COPB1, COPE, COPS7B, CORO1C, COXFA4, CPNE1, CPNE3, CPSF2, CPSF4, CPSF6, CREB1, CREB5, CREM, CRIP2, CRIPT, CRKL, CROCC, CRYZL1, CSE1L, CSNK1A1L, CSNK1D, CSNK2A2, CSRP1, CSTB, CSTF2, CT45A3, CTCF, CTNNA1, CTNND1, CTPS1, CTSB, CTSL, CTTN, CWC27, CYB5B, CYFIP1, CYRIB, DAPK3, DAXX, DAZAP1, DBF4B, DBN1, DBNL, DCAF1, DCAF16, DCD, DCP1B, DCPS, DCTN1, DCTN2, DCUN1D1, DCUN1D5, DDX1, DDX10, DDX17, DDX18, DDX21, DDX27, DDX39A, DDX3X, DDX46, DDX47, DDX5, DDX50, DDX55, DEK, DENR, DHRS2, DHX16, DHX29, DHX38, DHX8, DHX9, DIAPH1, DIDO1, DIS3, DLG1, DLGAP5, DLST, DNAJA1, DNAJA2, DNAJB1, DNAJB4, DNAJB6, DNAJC17, DNAJC2, DNAJC21, DNAJC7, DNAJC9, DNM1L, DNMT1, DNTTIP1, DNTTIP2, DPF2, DPYSL2, DPYSL3, DR1, DRAP1, DRG1, DSC1, DSG1, DSTN, DUSP3, DUT, DYNC1H1, DYNC1LI1, DYNC1LI2, DYNLL1, EEF1A1, EEF1B2, EEF1D, EEF1G, EEF2, EFHD2, EGFL7, EHBP1L1, EIF1, EIF1AD, EIF1AX, EIF1B, EIF2AK2, EIF2B3, EIF2B4, EIF2B5, EIF2D, EIF2S1, EIF2S2, EIF2S3B, EIF3A, EIF3C, EIF3D, EIF3F, EIF3G, EIF4A1, EIF4B, EIF4EBP1, EIF4ENIF1, EIF4G1, EIF4G2, EIF4H, EIF5, EIF5A, EIF5B, EIF6, ELAVL1, ELOA, ELOB, ELOC, EMD, EMG1, EML4, EMSY, ENO1, ENO2, EPB41, EPB41L2, EPB41L3, EPB41L5, EPC2, EPRS1, EPS15, EPS8L2, ERCC1, ERCC6L, ERH, ERI1, ERO1A, ERP29, ERP44, ESF1, ESYT1, ETFA, ETHE1, EXOSC10, EXOSC2, EXOSC3, EXOSC4, EXOSC5, EXOSC6, EXOSC7, EXOSC8, EZHIP, EZR, FAM114A1, FAM177A1, FARSA, FARSB, FASN, FAU, FBL, FBN2, FEN1, FGF2, FGFR1OP2, FH, FHL1, FHL2, FHL3, FIP1L1, FIZ1, FKBP10, FKBP1A, FKBP3, FKBP4, FKBP7, FKBP9, FLII, FLNA, FLNB, FLNC, FLT4, FN3KRP, FNBP1L, FNBP4, FNTA, FOS, FOSL1, FOSL2, FOXK1, FRG1, FSCN1, FTH1, FTO, FTSJ1, FTSJ3, FUBP3, FUS, FXR1, FXR2, G3BP1, G3BP2, G6PD, GABPA, GABPB1, GALK1, GANAB, GAPDH, GARS1, GART, GATAD1, GATAD2A, GATAD2B, GATD3, GDF15, GGCT, GGH, GID8, GIGYF2, GIPC2, GKAP1, GLRX, GLRX3, GLRX5, GMFB, GMPS, GNAI1, GNB4, GNG12, GNL1, GNL3, GOLGA2, GOLPH3, GPATCH1, GPATCH11, GPATCH4, GPATCH8, GPNMB, GPX1, GPX4, GRB2, GRHPR, GRIPAP1, GRSF1, GRWD1, GSDMD, GSPT1, GSPT2, GSTM3, GSTP1, GSTT1, GTF2E1, GTF2E2, GTF2H1, GTF3C6, H1-0, H1-1, H1-10, H1-2, H2AC14, H2BC13, H4C1, HADHB, HBA1, HBS1L, HCFC1, HDAC2, HDGF, HDGFL3, HDHD2, HDLBP, HEXIM1, HEXIM2, HGH1, HGS, HINT1, HINT2, HJURP, HLA-A, HLA-B, HLA-C, HLA-G, HLX, HMGB1, HMGB2, HMGB3, HMMR, HMOX2, HNRNPA0, HNRNPA1, HNRNPA2B1, HNRNPA3, HNRNPAB, HNRNPD, HNRNPDL, HNRNPF, HNRNPH1, HNRNPH2, HNRNPH3, HNRNPK, HNRNPL, HNRNPLL, HNRNPM, HNRNPR, HNRNPU, HNRNPUL2, HOOK3, HOXB9, HP1BP3, HPRT1, HS1BP3, HSD17B10, HSD17B8, HSP90AA1, HSP90AB1, HSP90B1, HSPA14, HSPA1B, HSPA4, HSPA5, HSPA6, HSPA8, HSPA9, HSPB1, HSPB8, HSPD1, HSPH1, HTATSF1, HUWE1, IARS1, ID1, IFI16, IFT20, IFT22, IGF2BP3, IGFBP7, IK, IKBIP, IKBKG, IL18, ILF2, ILF3, ILK, IMP3, IMP4, IMPDH2, INCENP, INF2, ING1, ING3, ING5, IPO4, IPO5, IPO7, IQGAP1, IRF2BP2, IRF2BPL, ISCA2, ISG20L2, ISY1, ITGA3, ITPA, IWS1, JPT2, JUN, JUNB, JUND, JUP, KARS1, KAT7, KCMF1, KHDRBS1, KHSRP, KIF11, KIF13B, KIF23, KIF2A, KIF2C, KIF4A, KIF5B, KIFC1, KIN, KIRREL1, KLC1, KLC2, KLC3, KLC4, KLF12, KMT2A, KNOP1, KNSTRN, KPNA1, KPNA2, KPNA3, KPNA4, KPNA6, KPNB1, KRAS, KRI1, KTN1, LAMB1, LAMB3, LAMC1, LAMC2, LANCL2, LAP3, LARP1, LARP4, LARP7, LARS1, LAS1L, LASP1, LCN1, LDHA, LDHB, LEO1, LGALS1, LGALS3, LIG1, LIG3, LIMA1, LIMS1, LIN7C, LMCD1, LMNA, LMNB1, LPXN, LRRC1, LRRC31, LRRC47, LRRC59, LRRFIP1, LSM14B, LTF, LTV1, LUC7L, LUC7L2, LUC7L3, LUZP1, LYAR, LYPLA2, LZIC, LZTFL1, MACF1, MAFF, MAFG, MAGEA1, MAGEA4, MAGEB2, MAGED2, MAGI1, MAGOH, MALSU1, MAP1A, MAP1B, MAP1S, MAP2, MAP4, MAP7D1, MAPK1, MAPK1IP1L, MATR3, MBD2, MBD3, MBNL1, MCCC1, MCM3, MCM4, MCM7, MCTS1, MCTS2, MDC1, MECP2, MED10, MED21, MED28, MED30, MED4, MED8, MED9, MEF2D, METAP1, METAP2, METTL13, MICALL1, MIER1, MIF, MKI67, MLF2, MLLT1, MNAT1, MND1, MOCS2, MORF4L2, MPG, MPHOSPH10, MPHOSPH8, MPP7, MPRIP, MRFAP1, MRGBP, MRM1, MRPL14, MRPL32, MRPL33, MRPL43, MRPL46, MRPL48, MRPL54, MRPS21, MRPS27, MRPS6, MRRF, MSH2, MSH6, MSL1, MSL3, MSN, MT-CO2, MT1E, MTA2, MTDH, MTFR1L, MTHFD1, MTPN, MTSS2, MVB12A, MXI1, MYG1, MYH10, MYH8, MYH9, MYL1, MYL12A, MYL6, MYL6B, MYO1B, MYO1C, NAA10, NAA15, NAA30, NAA38, NAA40, NACA, NAF1, NAGK, NAMPT, NAP1L1, NAP1L4, NAPA, NARS1, NASP, NAT10, NCAPD2, NCAPH, NCOR2, NDC80, NDE1, NDRG1, NDUFA10, NDUFAB1, NDUFS8, NDUFV2, NECAP1, NELFE, NEMF, NES, NEXN, NF2, NFIB, NFIC, NFRKB, NHEJ1, NHERF1, NHERF2, NHP2, NIBAN2, NIFK, NIPBL, NKAPD1, NME1, NMT1, NOA1, NONO, NOP16, NOP58, NOPCHAP1, NOSIP, NPLOC4, NPM1, NPM3, NR3C1, NRBP1, NRF1, NSD2, NSMCE2, NSMCE3, NSMCE4A, NSRP1, NSUN2, NTMT1, NUCLEOLIN, NUDC, NUDCD2, NUDT11, NUDT9, NUFIP2, NUMA1, NUMB, NUMBL, NUP153, NUP214, NUP43, NUP50, NUP62, NUSAP1, NXF1, OBSL1, OCIAD2, OCRL, ODF2, OGFR, OLA1, OPTN, OSBPL3, OSTF1, OTUB1, OTUD6B, OTULIN, OXSR1, P4HA1, P4HA2, P4HB, PABPC1, PABPN1, PACSIN2, PACSIN3, PAF1, PAFAH1B2, PAFAH1B3, PAIP1, PAIP2, PALLD, PALM2AKAP2, PALS1, PARD6B, PARK7, PARP1, PARP10, PATZ1, PBK, PBRM1, PC, PCBP1, PCBP2, PCCA, PCLO, PCMT1, PCNA, PDCD4, PDCD6IP, PDHA1, PDIA3, PDIA4, PDIA5, PDIA6, PDLIM2, PDLIM3, PDLIM4, PDLIM5, PDLIM7, PDRG1, PDZD8, PEA15, PEF1, PELO, PELP1, PEX5, PFDN2, PFDN5, PFN2, PGAM2, PGAM5, PGK2, PGRMC1, PHAX, PHB1, PHC1, PHC2, PHC3, PHF10, PHF14, PHF3, PHF6, PHGDH, PHPT1, PICALM, PIH1D1, PIMREG, PIN1, PIP, PIP4K2C, PIP5K1A, PITHD1, PKM, PKN2, PLCB3, PLCD3, PLEC, PLEKHA5, PLEKHO1, PLEKHO2, PLIN2, PLIN3, PLOD2, PLPBP, PML, PMPCB, PNKP, PNN, PNPO, POGZ, POLD2, POLD4, POLDIP3, POLE4, POLR1C, POLR1E, POLR1F, POLR1G, POLR2I, PON2, PPA1, PPFIA1, PPFIBP1, PPHLN1, PPIA, PPIB, PPID, PPIG, PPIL3, PPIL4, PPM1A, PPM1F, PPM1G, PPME1, PPP1CA, PPP1CB, PPP1CC, PPP1R10, PPP1R12A, PPP1R12C, PPP1R18, PPP1R21, PPP1R35, PPP1R7, PPP1R9B, PPP2CA, PPP2R1A, PPP2R1B, PPP2R2A, PPP2R5E, PPP3CB, PPP5C, PPP6R1, PPP6R3, PPT1, PQBP1, PRC1, PRDX1, PRDX2, PRDX3, PRDX4, PRDX5, PRDX6, PRKAR2A, PRKAR2B, PRKDC, PRKRA, PRP4K, PRPF19, PRPF3, PRPF31, PRPF38B, PRPF4, PRPF40A, PRPF40B, PRPF6, PRPS1, PRPSAP1, PRR11, PRRC2A, PRRC2C, PSIP1, PSMA5, PSMA7, PSMC1, PSMC3, PSMC3IP, PSMC4, PSMC6, PSMD11, PSMD12, PSMD14, PSMD2, PSMD4, PSMD5, PSMD8, PSME1, PSME2, PSME3IP1, PSPC1, PTBP1, PTGES3, PTK2, PTPA, PTRHD1, PUF60, PUM1, PUS7, PWP1, PXK, PXN, QARS1, QKI, R3HCC1L, RAB11FIP1, RAB11FIP2, RAB11FIP5, RAB18, RAB1A, RAB9A, RABL6, RACGAP1, RACK1, RAD23B, RAE1, RAI14, RAN, RANBP1, RANGAP1, RAP2B, RAPH1, RARS1, RASA3, RASAL2, RASSF5, RBBP4, RBBP6, RBBP7, RBM12B, RBM14, RBM15, RBM17, RBM25, RBM27, RBM39, RBM4, RBM42, RBM8A, RBMS1, RBPJ, RCC1, RCC2, RCN1, RCOR1, RDX, RELA, RELCH, RFC1, RFC2, RFC4, RFXANK, RFXAP, RHOC, RHOG, RIF1, RIMOC1, RIN1, RING1, RIOX1, RIOX2, RNASEH2C, RNF114, RNF126, RNF169, RNF2, RNF20, RNF220, RNF25, RNF40, RNF7, RNH1, RNMT, RNPC3, ROCK1, RP9, RPAP3, RPL10, RPL11, RPL12, RPL13, RPL14, RPL15, RPL17, RPL18A, RPL19, RPL21, RPL22, RPL23, RPL23A, RPL24, RPL27A, RPL28, RPL29, RPL31, RPL32, RPL35, RPL37A, RPL38, RPL4, RPL7, RPL8, RPL9, RPLP0, RPN1, RPN2, RPP14, RPRD1B, RPS11, RPS12, RPS13, RPS14, RPS15, RPS15A, RPS16, RPS17, RPS2, RPS20, RPS21, RPS23, RPS24, RPS25, RPS26, RPS27, RPS27A, RPS28, RPS29, RPS3, RPS3A, RPS4X, RPS5, RPS6, RPS7, RPS8, RPS9, RPSA, RRAS, RRBP1, RRP1B, RRS1, RSBN1, RSBN1L, RSF1, RSL1D1, RSRC1, RTCB, RTF2, RTRAF, RUVBL1, RYR1, S100A10, S100A11, S100A14, S100A16, S100A2, S100A7, S100A8, S100A9, SAE1, SAFB, SAMD4B, SAMD9, SAMHD1, SAP130, SAP18, SAP30, SAP30BP, SAR1A, SART1, SCAF1, SCAF11, SCAF4, SCRIB, SCRN1, SEC16A, SEC61B, SEC63, SELENOF, SELENOH, SELENOM, SEPTIN9, SERBP1, SERPINB8, SERPINE2, SERPINH1, SF1, SF3A1, SF3A3, SF3B1, SF3B2, SF3B4, SF3B6, SFN, SFPQ, SFSWAP, SGF29, SGO1, SGO2, SGPL1, SH3BP1, SH3GL1, SH3GLB1, SH3GLB2, SH3KBP1, SHC1, SHOC2, SIN3A, SIRT1, SIX4, SKA1, SKA3, SKP1, SLAIN2, SLC3A2, SLC5A7, SLK, SLMAP, SLTM, SMARCA2, SMARCB1, SMARCC1, SMARCC2, SMARCD2, SMARCE1, SMC2, SMN1, SMNDC1, SMS, SMTN, SNAP23, SND1, SNRNP200, SNRNP40, SNRNP70, SNRPA1, SNRPC, SNRPD2, SNRPD3, SNRPE, SNU13, SNW1, SNX1, SNX12, SNX15, SNX21, SNX24, SNX3, SNX6, SNX9, SOD1, SOD2, SON, SP1, SP140L, SP3, SPAG5, SPATS2, SPATS2L, SPC24, SPECC1L, SPIN3, SPINDOC, SPOUT1, SPR, SPTAN1, SPTBN1, SQSTM1, SREK1, SRGAP2, SRP14, SRP68, SRP72, SRP9, SRPK1, SRPK2, SRPRB, SRRM1, SRRM2, SRRT, SRSF1, SRSF10, SRSF11, SRSF3, SRSF5, SRSF6, SRSF7, SRSF9, SSB, SSR4, SSRP1, SSU72, STAT1, STAU1, STEEP1, STIP1, STK10, STK3, STK39, STK4, STRAP, STRN, STRN4, STT3B, STUB1, SUB1, SUCLG1, SUGP1, SUMO1, SUMO4, SWAP70, SYAP1, SYNCRIP, TACC1, TACC3, TADA3, TAF1, TAF10, TAF12, TAF13, TAF3, TAF4, TAF6, TAF7, TAF8, TAF9B, TAGLN2, TAOK1, TARDBP, TASP1, TCEA1, TCERG1, TCF20, TCOF1, TCP11L1, TERF2IP, TEX10, TFAM, TFB1M, TFPI, TGFB1I1, TGM2, THBS1, THOC1, THOC3, THOC7, THRAP3, THYN1, TIGAR, TIMP1, TIPRL, TJAP1, TJP1, TJP2, TK1, TKT, TLN1, TLN2, TMA16, TMEM263, TMOD3, TMPO, TMSB15C, TMX1, TNC, TNIP2, TNPO2, TOE1, TOM1, TOMM34, TOP1, TOP2A, TOP2B, TOR1AIP1, TOX4, TP53BP1, TPI1, TPM3, TPP1, TPR, TPT1, TPX2, TRADD, TRAFD1, TRIM25, TRIM28, TRIM3, TRIM56, TRIOBP, TRIP10, TRIP12, TRMT10A, TRMT10C, TRMT112, TRMT61A, TRPC5, TRPT1, TSG101, TSLIG2, TSLIG3A, TSLIG3B, TSLIG3C, TSPYL5, TSR2, TTN, TTYH3, TUBA1A, TUBA1B, TUBA1C, TUBA3D, TUBB, TUBB2A, TUBB3, TUBB4A, TUBB4B, TUBB6, TUBB8, TUFM, TWF2, TXLNA, TXLNG, TXN, TXNDC12, TXNDC5, TXNDC9, TYMS, U2AF1, U2AF2, U2SURP, UACA, UBA1, UBA5, UBA6, UBAP2L, UBE2A, UBE2C, UBE2D2, UBE2I, UBE2L3, UBE2L6, UBE2N, UBE2O, UBE2S, UBE2V1, UBFD1, UBQLN1, UBTF, UBXN1, UCHL3, UFM1, UGDH, UHRF1, UIMC1, UNK, UPF2, UPF3B, UQCRC1, UQCRC2, URI1, URM1, USO1, USP10, USP11, USP14, USP16, USP5, USP7, UTP14A, UTP18, UTP3, VAPA, VAPB, VARS1, VASP, VBP1, VCP, VDAC1, VDAC2, VEZF1, VIM, VPS28, VPS37B, VPS4A, VPS72, VRK1, VRK2, WASF2, WASHC2C, WBP11, WDR1, WDR12, WDR26, WDR5, WDR53, WDR70, WDR74, WDR77, WDR89, WIZ, WTAP, XPC, XPO1, XRCC1, XRCC5, XRCC6, YEATS4, YJU2, YLPM1, YTHDC1, YTHDF1, YTHDF2, YWHAB, YWHAE, YWHAG, YWHAH, YWHAQ, YWHAZ, YY1, ZBP1, ZBTB35, ZBTB7A, ZBTB7B, ZC2HC1A, ZC3H11A, ZC3H14, ZC3H15, ZC3H4, ZCCHC3, ZCCHC8, ZFP91, ZFR, ZFYVE19, ZMYM3, ZMYND8, ZNF148, ZNF185, ZNF207, ZNF24, ZNF281, ZNF326, ZNF346, ZNF384, ZNF593, ZNF598, ZNF609, ZNF638, ZNF691, ZNF787, ZNG1A, ZNRD2, ZPR1, ZSCAN26, ZW10, ZWINT, ZYX
Column: 13045_2026_1820_MOESM2_ESM.xlsx-Sheet1-Gene

Paper: PMC13729483
